Paper: PMC7471873
Gene lists read by software from the paper's tables and supplementary files (Rummagene). Names were converted to human gene symbols, whatever the organism studied; row order is not kept.

Column: Table_1.xlsx-upSig-Name
Caption: total of 524 robust DEGs were determined, including 272 upregulated and 252 downregulated genes (**Supplementary Table S1**)  Click here for additional data file
Genes (235): ABCA3, ABCC3, ACSL1, ACTN1, ACTR3, ADAMDEC1, ADAMTSL3, ANGPT1, ANGPTL4, APOC2, AQP4, ARHGEF16, ARNT2, ASPM, ATF3, ATP1B3, ATP8A2, BAMBI, BEX3, BFSP1, BMP2, C1orf116, C4BPA, C5AR1, C7, CA2, CA6, CADM1, CCDC3, CD2AP, CDC5L, CDCA3, CDCA7, CDH11, CDH15, CDH2, CDH3, CDH5, CELSR1, CHRM3, CHST1, CIITA, CITED2, CKM, CLDN18, CLDN5, CLEC11A, CLIC5, COL10A1, COL4A4, COLEC10, COLEC11, CPE, CXCL2, CXCL3, CXCL5, CXCR4, CYP4B1, DACH1, DDX3Y, DLAT, DOCK4, DSP, DUSP6, E2F5, EFNA1, EFNB2, EGR1, EIF1AY, ENC1, ENTREP1, ERG, ERO1B, ESM1, FABP5, FBN2, FH, FOLR1, FOS, FOSB, FOXA1, FOXF1, FOXF2, GALNT3, GALNT7, GATA3, GEM, GGH, GNAI1, GPC1, GTF3C6, GYG2, GZMK, HBB, HBEGF, HDHD5, HEY1, HEY2, HOXB5, HOXB7, HSD11B1, HSPA1A, HSPH1, IBSP, ID1, ID3, IL6, IL7R, INHBB, IRX3, ITGA8, ITGAX, JAM3, JRK, KCNK17, KCNS3, KIT, KL, LARGE1, LDHB, LPAR4, LPL, LY6H, MAL2, MAPK10, MATN2, MCTS1, MLC1, MMP1, MMP7, MPDZ, MTPN, MYC, MYL4, MYO1B, MYOM2, NBL1, NDUFB9, NEXN, NKX3-1, NPM1, NPR3, NR4A1, NR4A2, NR4A3, NRP2, NXF3, OPN3, OSBPL10, PBDC1, PCDH17, PCDH20, PCDHB5, PCOLCE2, PDGFC, PDLIM3, PFKFB4, PGF, PHTF2, PITX2, PMAIP1, PRDM1, PRKAR2B, PTGES3, PTH1R, PTMA, PTPRE, PTPRN2, RAI2, RAPGEF5, RASSF2, RBM8A, RGCC, RHBDL2, RPL14, RPL23, RPL7, RPLP1, RPS28, RPS4Y1, RRAD, RUNX2, SALL4, SATB2, SBSPON, SCGB1A1, SCGB3A2, SCRN2, SDR16C5, SERPINA1, SFTA2, SFTPA1, SFTPA2, SFTPB, SFTPC, SFTPD, SIPA1L2, SLC19A1, SLC25A27, SLC35F2, SLC4A4, SLC6A14, SLCO4A1, SLN, SORL1, SOX7, SPTB, SRPX2, SSTR1, ST3GAL6, STC1, SUMO2, TGM2, TIGAR, TM9SF2, TMEM37, TMSB4Y, TOX2, TPPP3, TREM1, TRIB2, TROAP, TRPA1, TSPAN12, TSPAN13, TUSC3, USP9Y, UTY, VEGFA, VIPR1, VNN1, VSIG2, WNT2, WSB1, ZNF711

Column: Table_1.xlsx-downSig-Name
Caption: total of 524 robust DEGs were determined, including 272 upregulated and 252 downregulated genes (**Supplementary Table S1**)  Click here for additional data file
Genes (217): AACS, ABCA6, ABCA8, ABI3BP, ADAM12, ADAMTS18, ADGRB2, ADGRD1, AIF1L, AKAP12, AKR1C3, ALDH1A3, AMBN, ANGPTL2, AOX1, ASPN, ASS1, ATP5MK, AXL, BARX1, BCAS1, C1QTNF3, C1QTNF7, C1R, C1S, CABCOCO1, CADM2, CAPN6, CBX8, CCK, CCL13, CCL8, CCND2, CCR10, CDKN1C, CDKN2A, CDKN2B, CDO1, CELSR3, CFB, CHRDL1, CILP, CILP2, CLEC3B, CLU, CNOT2, COL8A2, COL9A1, CPS1, CPT1C, CPXM1, CPZ, CRABP2, CRADD, CRLF1, CTNND2, CXCL10, CXCL14, CYB5R2, CYBRD1, CYP1B1, CYP27A1, CYP2C18, DBP, DCN, DDIT4L, DDX43, DIO2, DKK1, DKK2, DKK3, DMRTA1, DOK5, DPP4, ECM2, EFS, EPHA4, EPHA5, ERAP2, ESR1, FABP3, FAP, FBLN1, FBLN2, FCGR2B, FGF2, FGFBP2, FLRT1, FMOD, GAGE1, GAGE4, GAGE5, GAGE8, GAS1, GBA3, GBP4, GCGR, GLIPR2, GPR158, GPR88, GREM2, GSTO2, H2AC16, H2AC6, H4C1, H4C14, HAND2, HAPLN1, HELZ2, HERC5, HLA-DQA1, HTR2B, IDO1, IFI27, IFI44L, IFI6, IFIT1, IFIT2, IFIT3, IFITM1, IGFBP2, IGFBP6, INPP5F, ISG15, JAM2, KCNAB1, KCNMB4, KCNS1, KERA, LIPC, LOXL1, LRFN5, MAGEA1, MAGEA12, MAGEA6, MAGEC2, MAP2K6, MAP3K7CL, MATN4, MDK, MFAP4, MGAT5B, MGST1, MMP2, MRGPRF, MRO, MSC, MX1, MX2, MYOF, NAP1L5, NETO1, NKX3-2, NUDT12, OAS1, OASL, OGN, OLFML3, OMD, OSR2, PAGE5, PAK6, PALM, PDGFD, PDGFRL, PDZRN4, PER3, PGBD4, PITX1, PLP1, PLPPR4, POMC, PRDX2, PRICKLE1, PROCR, PTGFR, PTGIS, PTN, PTPRD, PTPRH, PTX3, QPRT, RAB27B, RIGI, RSAD2, S100A16, SCG2, SERPING1, SFRP2, SFRP4, SIRT4, SIX2, SLC38A4, SMURF2, SNCA, SOX6, SSBP2, SSX5, SYNPR, TGFBR3, THBD, THBS4, TNFAIP6, TNFRSF19, TOM1L1, TRIM7, UNC5C, VCX3A, VCY, VIT, VPS41, XG, ZNF382, ZNF396, ZNF423, ZNF521, ZSCAN31

Column: fonc-10-01628.nxml--Gene
Caption: and GNAI1 (Figure 5E). The description of the 10 hub genes is shown in **Table 1**  Description of the 10 hub genesPOMCEGR1CXCL10SERPINA1OAS1MYCCXCR4CXCL2CHRDL1GNAI1
Genes (10): CHRDL1, CXCL10, CXCL2, CXCR4, EGR1, GNAI1, MYC, OAS1, POMC, SERPINA1
